Paper: PMC8252845 (part 33 of 57)
Gene lists read by software from the paper's tables and supplementary files (Rummagene). Names were converted to human gene symbols, whatever the organism studied; row order is not kept.

Column: mmc5.xlsx-TotalGO-Unnamed_248
Caption: Multimedia component 5
Genes (275): SLC11A2, FOS, ADRB1, SOCS1, MYC, TP53INP1, CD44, STK4, PIAS3, E2F1, PIK3CB, CDKN2A, PTGS2, BCAR1, KSR1, CCNL1, PADI2, TAF10, TRAK1, TNFRSF10B, DYRK2, TOMM20, SUZ12, PSMG1, SET, PAK2, ISCU, STC2, ATG5, IKBKE, CDKN2C, REST, SRC, VLDLR, POU4F2, GRB2, NR1H4, TGFBR1, ATF3, H2AX, EGFR, MMP9, COPS6, ROCK1, STAT5B, UBQLN1, JAK3, TTF1, IL34, NKX3-1, RET, ULK1, IRS1, AKT2, CXCL12, PDIA3, IGF1R, SPHK1, SFPQ, TNF, UBE2I, ALK, PIK3CG, SRF, LDHA, TBC1D2, MYLIP, TOPORS, HPSE, MTA1, CCDC88A, XRCC5, GATA6, MITF, SNCA, NTF3, PPP2R2A, CASP3, TAB2, BUB1, CACNB2, RECK, MTDH, DDR1, MAP3K7, PBX1, IMPDH2, RB1, IRF5, AGTR1, ESR2, EEF2K, MTUS1, TJP1, TFAP2A, USP14, ACKR3, PAX6, CUL2, JUN, PPARGC1A, PAM, CREB1, FHIT, JARID2, NSD3, MAD2L1, DNMT1, CDC7, E2F2, GNA13, NR5A2, PITX1, LEFTY1, SP1, CASP8, CCR6, PPARA, PLK1, EFNA3, COL3A1, GREM1, SOD1, PKNOX1, COL4A2, CCL7, SETD2, ITGA5, TIMP3, HK2, CTNNB1, APAF1, FBXW7, CPT1A, ITGB3, IFI27, BMI1, FLOT1, ILK, BCL2L1, IL6, ERBB2, MACC1, GSK3B, RCOR1, TLR7, TNFAIP3, NOS3, ERBB4, PTTG1, UCP2, PTK2B, SMAD4, SRGAP1, DDIT4, MAP3K9, DKK1, ATG7, IL12RB2, APP, IGF2BP1, STOML2, SGPL1, ST3GAL1, ADCY6, HTR1B, VDAC1, BMPR1A, NCOR1, BAG1, PTPN11, UBE2A, NR4A2, MEF2A, PER1, FCGR2B, EGLN1, HIF1AN, DAPK1, THRB, RAPGEF2, ALCAM, PTCH1, PROP1, PPM1A, SAMHD1, SND1, NR1I2, SLC7A5, NFKBIB, CALCR, FOXG1, CNR1, HAS2, ENG, CCNF, FZD3, CCNT2, TRIM24, ARID4B, DVL1, KLF15, EED, TSPAN1, CASR, SLC1A2, STAT5A, SNAI2, FANCA, IRF7, HIPK3, PA2G4, ETV1, PICALM, VAMP2, AGO4, FOXM1, CXCL2, MAGEA3, IKBKB, FOXJ3, ABCA1, AXIN2, DOCK3, YWHAG, SOX7, MEF2C, MAPK9, SERPINH1, CCRL2, EZH2, TCF7, NAIP, OSTF1, NR0B1, PDGFB, CCNE2, BMP7, NKIRAS2, ROBO1, MTOR, DLL1, TRAF6, MAP3K5, ATR, TNFSF12, EIF4E, MYD88, DAXX, HSPB2, GDNF, GPD1, HDAC9, FGFR1, BTK, TICAM2, COPS8, PRKCB, EYA1, SMARCD1, CCN1, HSF2, CBX4, PRPS1, SMAD3, LDLR, EHD2, ANXA2, FZD5, HNRNPU, LIN28B, CRIM1, ATM, MAPK7, SIRT7

Column: mmc5.xlsx-TotalGO-Unnamed_249
Caption: Multimedia component 5
Genes (272): SIX2, SOX5, CCN2, ARID1A, HSPA8, NOX4, BRCA1, NR4A3, ERBB4, SUZ12, PTX3, EPHA2, VEGFA, CACNA1C, CCL20, NTN4, IGF1, CHEK1, CDC42, XPA, PIM1, PKD1, S1PR1, ABL2, FOS, HDAC2, FOXC1, RASAL2, TNFRSF11A, FGA, SOD1, MXI1, HOXA10, WNT7A, DOCK5, MYCN, KDM2B, PTK2B, SPP1, DAPK3, PGR, MAP2K7, BCL11A, MMP14, ZNF611, L1CAM, RBL2, HMGB2, RERE, IL13, SOCS1, MYO10, CDH5, SMAD1, CENPF, FOXO4, ZNF561, CDK16, ILK, ING4, PTPN1, CDKN2A, BECN1, NTRK3, LIN28B, CYP7B1, TAF10, IRF5, GCFC2, FGFR1, JARID2, PTPRF, FASTK, CDK6, SLC1A1, JUNB, EP300, SMAD4, PRKAR1A, UBA7, PLXNB1, STK4, EZH2, HNRNPD, TCF7L1, PROX1, STK11, ROBO1, HNF4A, BTG2, NCOR1, HSPA1B, DMTF1, RAB15, ABL1, EYA1, MAPK9, CDH2, ATG4D, SLC7A5, PODXL, IQGAP1, ATF3, SRF, BCL2L1, NAV3, PTK2, LGR4, GATA3, S100B, STAT6, CSF1, PIKFYVE, COPS5, ICOSLG, IDH1, SNCA, HRAS, BIRC5, NR2E1, XRCC5, PIK3R1, TCEAL1, ZEB2, NR4A2, PITX1, BCL6, BMI1, CYLD, HIPK3, IL17A, MAP3K1, ERN1, HDAC1, RPS6KA4, AGO1, DRD1, AMFR, NEDD4L, TIMP3, TOPORS, PROS1, AXL, KREMEN2, NBN, TYMS, RUNX1, PRKAA1, RPTOR, MAP4K4, FAS, SMARCA4, SMAD3, REST, BMP2, ATG7, MAFB, IGF2, PDGFC, HNRNPU, AXIN2, SERPINB9, IRF2, ARF4, FGF11, CALCR, UBE2I, CDK1, ETS2, ITPR1, RHOA, TRIM24, PTPN2, PDIA3, ING5, PALS1, RICTOR, WNT1, RAB5A, MAP3K7, FBXW7, PER1, FGF2, KCNN4, PAK4, HDAC6, HIPK1, NKX3-1, SLC2A1, UBE2N, WNT4, ZAP70, ANG, GPC3, ARID4B, BAMBI, NR1H4, IL6, HIF1A, SPRY1, NFATC2IP, FBN1, TIA1, RET, PRDX6, IKBKB, ARHGAP5, NF1, MEIS1, MGMT, TCF4, STAT1, SLC26A3, RAD50, RABEP1, NPC1, CREB1, SND1, DNM1L, YES1, FGFR2, MTA2, ERBB2, PHLPP1, PRKCH, MMP9, APAF1, COL4A1, FZD5, GDNF, ELF5, PAK1, BMP7, ADAM9, RPS7, JAK3, IL6R, SPDEF, CXCR4, SLC6A3, MEF2C, NPTX1, XRCC2, BMPR2, MAGEA2, TBK1, TGFB2, IRF9, RUNX2, ATG16L1, CCL5, ESR1, IMPDH1, RNASEL, CCND3, ACTB, DOCK4, UBQLN1, VAMP2, FOXM1, HLA-G, CD24, CCNE2, PSMG1, MDM4, AKT1, TNF, PA2G4, SCAI, ASF1B, RAC1, LEF1

Column: mmc5.xlsx-TotalGO-Unnamed_250
Caption: Multimedia component 5
Genes (268): PPIB, STK40, FOXG1, ELMO2, CPEB3, ITGB3, MCM8, CKAP5, CDK1, MAGI2, CYP7A1, DKK2, CPT1A, CTNNB1, NFKBIB, ATM, SNAI2, MYBL1, ARPC5, SOD2, RXRA, CHRM1, TAF9B, TP53, IRF7, ABCB9, TNFSF12, DAXX, PIK3R1, HIPK3, MAD2L1, STAT1, STAT5A, AGO4, FOXM1, EI24, PLAG1, NOB1, ZFP36, SMARCA4, MRE11, TFRC, CIT, MMP14, IGF2, PRKD1, PEA15, GATA6, PIKFYVE, SPHK1, CCNA2, GSK3B, SRF, CLU, CAMK2G, AKT1, RAC1, NET1, TNIP2, KLF4, PAX8, ELOVL1, CDK2AP1, SHC1, HK2, IMPDH1, MEF2C, ALK, PRDX3, HOXA10, ARNT, PBX1, SOCS1, DVL1, PSMD9, CTNNBIP1, MAFB, KLF13, ARID1A, IRS2, TBK1, SOCS3, RPS7, PRKCH, HIF1A, HOXA1, PTK2, COL4A1, CSNK1A1, SYK, LIN28A, ELF4, CASP8, CEBPB, IL12RB2, BAX, RHOA, LRIF1, BMPR1B, FBXO31, RAX, NEO1, FOXO3, MYO10, ABL1, L1CAM, SRC, POMC, PRDM1, TSPYL2, ITGB1, ACKR3, RUNX1, ATF4, TGM2, GNAI2, CCND3, SPRY2, RUNX3, TERF1, MECP2, ERBB4, CXCR6, VEGFC, NPNT, TRAF4, ANXA2, MUC1, GPC3, BRCA1, TCF7L1, SMAD4, FBN2, ENG, CCN2, CPEB2, INPP5F, BIRC5, SCAI, CCR1, PATZ1, ALDH5A1, PTP4A1, COL4A2, ANLN, KDM5B, GREM1, NRAS, PPP2R2A, CHEK1, TXNIP, GALNT7, DPYSL2, DLC1, HOXD8, TRPS1, FAS, S1PR1, TTF1, NBN, HSPA4, IL6, IL11, PPM1D, SMAD7, SGPP2, TRIM8, ANKH, HDAC2, SMAD5, S100A8, PALS1, BCL2, SLC7A6, RAB24, PRKCB, IRS1, SMC1A, TCF12, RAB23, GABARAPL1, SPRED2, TOB2, FOS, FGFR1, GATA3, TRAF6, ZEB1, POSTN, DDIT4, PTPN2, NF1, ZNF217, NR1H3, CYBB, UBE2I, SOD1, NFIB, HELLS, BDNF, CRTC1, HRAS, SMURF1, TOPORS, FOXP1, YES1, NAIP, PDCD10, GPM6B, TRIM32, KLK10, IL12A, IGF1, FOXC1, NCOR1, ZNF561, ABL2, CCDC88A, SAP30L, PDLIM7, PROX1, FASLG, PTK2B, ESR1, GJA1, HSPA8, MXD1, ANXA1, NEDD4L, TGFBR2, PLAU, ADCY6, TBXA2R, CREB5, HNRNPA1, EGF, E2F3, PTEN, FGFR2, MEF2D, SLC6A3, NOTCH3, PDGFA, RICTOR, TNF, CCN1, TP53INP1, AKT2, SLC11A2, FGF7, PDGFB, COPS5, PIK3R3, ROCK1, DNMT1, LIN28B, TGFBI, YWHAG, VEGFA, TLR4, NOD2, EHD2, PAX6, PRKCD, ETS1, PTPRO, NR1I2, EYA1

Column: mmc5.xlsx-TotalGO-Unnamed_251
Caption: Multimedia component 5
Genes (260): MAP2K3, RBAK, SLC1A1, SIAH1, BCL2, HIPK1, PCBP1, ERBB2, MYB, STK11, ACSL1, CXCR2, CARD10, RICTOR, MAP3K7, CA2, EIF4A2, HNRNPD, YWHAG, IRAK1, S100A9, PIK3C2B, HIF1A, METTL3, UBE2I, ITCH, CAV1, SLC16A1, IMPDH1, GJA1, ARID2, HDGF, PRKAA1, PTGER4, PGR, CCN1, SCARB1, FASN, IL10, CDK2AP1, VIM, AKT1, PLK1, MSC, KLF12, CD44, CCN2, KLF13, DPYSL2, SPRED2, PRDX1, CEMIP, MAP3K5, JAZF1, IL34, COPS5, STK40, DICER1, NRP2, PDCD10, GNA13, RBBP4, TCF3, IL13, DVL1, NF1, ZNF248, CEBPB, IGF2, BCL6, STK4, CRKL, EXOSC2, HDAC8, MET, TRIM32, MAPK9, GDNF, POU4F2, SH3GL2, OTUB1, CASR, ID1, RAX, TACSTD2, REST, CASP8, MTA1, ARL15, SKP2, TRAF3, WEE1, TLR3, TRADD, RAB24, DAXX, DDR1, SIVA1, SDC4, FMR1, MAPK7, RPS7, JUNB, ZBTB4, RET, TNFRSF11A, CDC7, HOXB3, APAF1, PDGFB, BMPR2, PIK3R1, ITGA5, FOXN3, GNAI2, PDCD4, HNRNPA1, CDH2, PBX3, FADD, POLR1H, MYD88, CTBP1, STAT5A, CARM1, JAK3, ARHGEF2, RAB14, CKAP5, HSPA8, CLU, ANXA2, FUT8, NR4A2, POSTN, IL1B, NR5A2, MAP3K1, HDAC4, BBC3, SLC2A4, FLOT1, FURIN, SNX19, KLK6, HOXA1, MAP2K1, ENG, NR4A3, NTF3, TNFRSF10B, FZD3, CPT1A, JAK1, NOD2, REL, CIT, FGF2, LIMK1, SP7, TMEM64, EDN1, CDKN1A, WNK1, DAB2, ARL6IP5, CSNK1A1, FOSL1, TP53BP2, PKP4, PTK2B, UHRF1, CREB1, ZNF652, VEGFA, PITX1, PRMT5, PROP1, CDK6, COTL1, NPC1, AGO1, RAC1, BACH1, NFIB, NR0B1, DET1, CDK1, LDLR, IRF7, AR, BTG2, SOX2, MEN1, EYA1, HNF4A, HIPK3, ERBB4, PRKAR1A, CXCL8, SRC, STAT1, HMGA2, NOB1, DAPK1, ERCC8, DR1, NOX4, BNIP2, BMPR1A, PRKG1, DLL1, SMAD2, CERS2, TRIM68, SOCS4, RAPGEF2, RAB11FIP1, PA2G4, SIRT7, CDKN2B, UBE2N, MTOR, NBN, KLF11, TYMS, CCL20, ZEB1, ATF3, PLXNB1, ADAR, MAP2K7, GSTP1, TP73, TET2, MEF2D, POR, ADCY9, KLF15, PALD1, RHOA, NSD3, FCGR2B, MAPK8, BMP6, ZEB2, CASP8AP2, WNT3A, WT1, BSG, CDK2, TOPORS, COL1A2, TAP1, BRD7, FOXM1, CTNNB1, STAT5B, IRF4, CCL5

Column: mmc5.xlsx-TotalGO-Unnamed_252
Caption: Multimedia component 5
Genes (261): CPEB1, RHOA, ROS1, ITGA5, HRAS, FAS, FOXN3, MXD1, ESR1, SETDB1, SRCIN1, BDNF, COL4A2, ATG4A, PLAG1, ANG, SPHK1, MXI1, VAV3, HSPA4, HIF1A, ERBB3, PIK3C2A, GRM4, RAB14, GATA6, HMGB2, KCNH1, UBE2C, SELE, CHD4, KDM5B, SEMA4D, BACE1, TYMS, SATB2, CXCL12, CDH2, CRTC1, ZEB1, PCK1, HMGB1, PLAUR, YAP1, ARNT, SOCS2, LHCGR, ERN1, SIAH1, INHBB, DNM1L, TERT, PEA15, CDX2, SMAD5, HDAC9, ADAMTS9, FZD5, DDAH1, ROCK1, FGFR1, KLF4, HNRNPA1, GLUL, TP53, ZNF652, STAT6, ILF2, ENG, COPS8, BCL2, CDKN2B, ACSL1, SIX2, CBR4, RASA1, BMPR2, ARID3A, PRKDC, SPRED2, WT1, TDG, UBQLN1, HNRNPD, BUB1, CTNNB1, IRAK1, FOXM1, HDAC2, CD44, RAD21, GLI3, YOD1, ATG7, TRIM68, SP1, EED, IL34, NR1H3, TCL1A, ARIH2, RPTOR, IRF7, AGO4, SLC6A4, ANXA1, ACVR1B, CDC7, DKK1, STAT3, RASSF2, HDAC4, IFNAR1, HOXD8, GRB2, SFPQ, SLC31A1, ONECUT2, ZFP36, MRE11, HNF4A, CPT1A, AKT2, PIM1, BCAR1, PAX8, SAP30L, SHC1, TBXT, SOCS6, TNFRSF11A, JUN, KDM4A, PRKG1, IL18, SUZ12, IKBKE, CYP7B1, CD274, TRIM8, GPC5, PKNOX1, FBXW7, TP53BP2, LEFTY2, EYA1, IGF1R, NDRG2, PRKAA1, FOXE1, CACNB3, CDK6, PRKCB, TAF9B, MAP3K12, TNFSF13, CAV1, IMPDH1, INSIG1, RERE, PPP2R2A, PDE4B, FEN1, PER1, SOX7, SRC, BMPR1B, EPHA2, GNA13, MACC1, IL6R, HNRNPU, CCL20, CDK8, RHOC, PIM3, MCM2, PTPN2, MAPK3, RARB, CASP3, MAP3K7, IL13RA1, REST, CDKN1A, WWC1, RNASEL, IRS1, PRKCZ, GSTP1, MAPK8, RBBP8, ITCH, ITGB3, CCNA2, TRIM11, MALT1, MAP3K5, WNT1, KCNH2, COL3A1, N4BP1, VEGFA, TNF, TIMP2, PRKCD, E2F1, TP73, TRPS1, ATG12, NFATC3, HDAC1, TCF7, CXCL10, TGFBR2, UBE2N, FGFR2, ARID2, DAPK3, BAG1, IMPDH2, HIVEP2, TAB2, RPS6KA4, UBR5, NTRK3, DICER1, NLRC5, DDR1, PCNA, AMFR, ZNRF3, RBFOX2, PIK3CG, HOXA1, RET, H2AX, HIPK1, SMARCA4, GAS1, TBK1, TRAF6, LGR4, NR1I2, NFIB, SCO2, BCL2L11, MAP2K7, SCARB1, STK4, CD8A, PKN2, ACTG1, FRZB, SRF, NTRK2, DYRK2, MAP2K1, FGF8, JARID2, HAS2

Column: mmc5.xlsx-TotalGO-Unnamed_253
Caption: Multimedia component 5
Genes (266): RAB12, ERBB4, MAP2K1, RASGRP1, AKT1, PAX6, ILF2, TLR4, FLI1, NBN, ANLN, IL11, ZBTB4, CDH5, SP7, GATA6, FGFR1, ANK2, ANG, TCL1A, MAP4K4, SUZ12, LEFTY1, CCL7, SKI, FASN, ERCC2, NR1I2, KLF4, FCGR2B, SLC6A4, PA2G4, IL12A, SEMA4D, DKK1, RAD21, VEGFC, ABL2, HMGB1, ABCB9, PLAUR, XPA, EYA1, UHRF1, AURKB, FOXP1, CDK6, STOML2, CYBB, RUNX3, RAN, PIK3R1, PROS1, PDGFA, PRKAA1, ASF1B, BAX, FOXO4, COL5A1, FBN1, HOXA10, FZD7, PTGS2, PSAP, TLE4, RARB, FKBP1B, SMAD5, IL6, RICTOR, PIM1, HIF1AN, RB1, CDH1, POU2F1, ESR1, FGFR3, IQGAP1, TSPYL2, TF, TRAF7, MAP2K7, ROCK1, H2AX, TP53BP2, PAK4, VAV3, CASR, ZNF28, ITGB1, SOCS2, REL, FGB, DAB2, CCL5, MTOR, JAK2, ATR, TNF, E2F1, ASZ1, COL1A2, STAT3, EPHA5, PGR, XRCC5, CADM1, CDC27, TMED7, E2F2, COPS6, MMP14, SOD1, SLC11A2, RET, CACNB3, CYC1, MSI2, COMMD1, MTSS1, BMPR1B, TRIM32, GATA3, DAPK3, SRC, INHBB, NKIRAS2, RABEP1, CCDC88A, BID, HELLS, WNT1, CBX4, SAMHD1, HDAC1, RHEB, XRCC2, YES1, GNAI1, VCAN, HOXD8, BMP7, RXRA, SOCS3, SCAI, GPD1, PTPN2, ACVR1B, IL10, UBE2I, CCN1, ARF4, TRIM8, WNT3A, TNFSF12, TTK, ARHGEF2, E2F6, DNMT3A, IL1B, HDAC6, CSF1, TCF7L1, KCMF1, MYB, EPAS1, CXCL12, NTRK2, PIK3CG, EFNA3, UBE2C, TGFB2, JAK3, BMPR2, IMPDH1, ADAMTS9, NOTCH1, MAGEA2, TRIM24, PTCH1, CRTC1, BCL2, STAT1, MAP3K9, MMP9, TGFA, FOXN3, ATG4D, MYLIP, LCOR, NTRK3, MYC, ZNFX1, ACTR2, TRAF4, TNFSF11, ZBTB11, FGFR2, TACSTD2, ANXA2, YBX1, AXIN2, TFEB, EZH2, SLITRK1, LIMK1, ENG, PDIA3, PRKDC, BASP1, NR4A2, NF1, NTF3, RBL1, NFKBIB, SND1, HOXA1, NPC1, PDLIM7, RNF2, PCBP1, RAB13, LZTS1, ARNT, ING5, CRIM1, TWF1, PATZ1, LRIF1, PAK2, FOXO1, ATF4, IRS1, SMAD4, ELF5, ROS1, PIAS3, DICER1, NCAM1, SGPP2, KLK6, NCOR2, ATP4A, DDIT4, TGFBR2, GREM1, TNFAIP3, BTRC, DNMT1, GFRA3, PRKCB, BRCA1, SHC1, AXL, SIAH1, CXCL10, IKBKB, FKBP5, SFRP2, STMN1, MRE11, EEF2K, RHOA, TOB2, ERN1, NOS3

Column: mmc5.xlsx-TotalGO-Unnamed_254
Caption: Multimedia component 5
Genes (264): TCF21, BMP2, CUL5, NR1H3, ADCY9, CCL5, ARHGEF19, TAB2, BMP7, EIF3A, PIK3C2A, TAP1, AR, DMD, PRKCB, ACVR1B, CDK1, PDLIM7, PAM, TGFA, COXFA4, YY1, ROBO1, ALOX5, ABCA1, SEMA4D, PAX6, RAB14, CDKN2A, BUB1, PURA, VAMP2, SETD2, SOD2, RAN, SLITRK1, PRKDC, SEL1L, PRDX6, KCNN4, ERBB4, ANXA1, RUNX1, RHOA, RAB10, MEF2C, NOTCH1, HOXA1, GDNF, VLDLR, TNFAIP3, CAMK2G, RNF2, IL6, BIRC5, ANKH, IL6R, VEGFA, PTPN14, PDGFB, CDH1, XRCC2, KLF6, SPHK1, AURKB, FZD3, JAK1, SMAD3, PRKAR1A, BDNF, BACH1, LIMK1, MAP2K3, DNM1L, RUNX2, BTRC, EZH2, EN2, HSPA8, ZEB1, EIF4A2, CASP8, WEE1, MEIS1, NR1H4, MAP3K8, GLI3, CYC1, AXL, TFRC, MAPK7, E2F2, COL3A1, MYC, ANXA2, MBNL2, PSAP, SPRY1, APAF1, DR1, MITF, MEF2A, MN1, CTNNB1, SCAI, NTRK3, TNK2, PAX3, ANK2, ERBB2, CPT1A, HIF1A, ATF4, BCL2, CACNA1C, NDRG2, TBC1D14, ESR2, FOXN3, PRKAA1, TXNIP, FGF7, E2F5, PRKCD, MYLIP, BMPR1A, LCORL, FYRD1, IGF2, CCN1, RAB24, PTCH1, ITCH, CDC42, NET1, ZFPM2, TP53INP1, CSF1R, UBE2N, NPTX1, ADCY6, PDE4B, SKI, DAXX, CLOCK, CDK2, MAP3K5, PAK1, FAS, FASLG, HMGA2, MAP3K1, TGFBR2, PROX1, NOTCH3, TP53, SREBF1, ACTB, HNF4A, POMC, HSPA4, BBC3, ZFP42, ZNF561, TRAF7, NFIA, CHUK, HNRNPD, NR4A3, MAP4K4, HDAC4, CASP3, SKP2, ARID1A, DAPK3, LGR4, ADAMTS9, RAD50, HDAC1, WT1, MECOM, TCF7, NKD1, CD44, FZD5, SRC, CCNE1, SH3GL2, PLAG1, EDN1, VAC14, SECISBP2, ABL1, PRDX3, NPEPL1, PTPRD, ANK3, EGFR, SFPQ, S100A8, CD274, TSPYL2, MSH3, BMP1, EED, STAT1, FOXM1, PRKCE, TNFSF12, TGIF2, HRAS, COMMD1, CDK3, TYMS, HNRNPU, MAMDC2, STAT5B, TCEAL1, MAPK9, APP, PPP1CC, SMC1A, PCBP1, TET1, GPNMB, CUL2, KAT2B, E2F1, UBR5, RHOB, NAIP, CXCR2, IGF1, CHD4, MARCKS, PBX1, TLR3, INHBB, IRAK1, SHC1, TRAF6, ATR, MEN1, TLR4, CARM1, TAF10, JUNB, BCL11A, RAD21, BMPR1B, AKT1, SEC24D, SOX6, NLRC5, FCGR2B, KLF13, GRB10, GDF5, JAZF1, ADAM9, MYB, ITGB3, DNMT3B, CREB1

Column: mmc5.xlsx-TotalGO-Unnamed_255
Caption: Multimedia component 5
Genes (268): RELA, CREG1, ETS1, DICER1, JUN, MTDH, ERBB3, FOXG1, ATF3, NCSTN, CDK6, SRC, MPPED2, ABCA1, PRMT5, FGG, KDM4A, SOX2, TNFAIP3, ASF1B, STAT3, SOD1, RAB11FIP1, COPS5, SERPINH1, UBE2I, ID1, SLIT3, CRKL, FOXM1, GLI3, ITGA5, EIF4A2, SIX2, IL17A, TLR4, HSPA1B, ADAMTS9, CLOCK, ROBO1, CARM1, PDGFC, MECP2, CCNE1, OLR1, CCNL1, ARIH2, PROX1, CDK16, RAB14, ZFP42, FEN1, GREM1, NKX3-1, PIK3CG, PDCD10, EYA1, TGFBR1, BTRC, RASA1, LDLR, SND1, WNT7A, CHUK, SATB2, PTP4A3, SLC31A1, SOCS1, S100A9, DKK1, ERN1, TGIF2, PSMD9, HRAS, ATR, NDST1, MAP2K1, ARID1A, E2F3, NUMB, SOX6, MEN1, ATF6, CDH2, TBXT, PRKCB, RASSF1, DHFR, RAB13, BASP1, HMGB1, NPEPL1, CPEB2, NOS3, VIM, FURIN, PTEN, MAP3K5, TRAF3, TBC1D9, ELF5, ONECUT2, CDK2, TNFSF11, NRP2, TMEM92, PTPN14, FOXN3, YOD1, EPHA5, FADD, CXCL5, ESR2, SLC16A1, ARF4, FGFR2, SRGAP1, ETS2, TFAM, RNASEL, PAX6, FGB, EIF4G1, IKBKE, UBA7, ESR1, BNIP2, FOXE1, PSAP, SPHK1, SNX6, KBTBD2, LOXL2, NR0B1, CLDN1, AKT1, PROP1, TP63, MEF2A, MAP3K12, RPL11, NSD3, MEF2C, ITGB1, CDKN2C, EP300, JAK2, FGF7, IGF2, MTOR, CYP7A1, LIN7C, ANK3, JAK3, PRKAA1, DOCK3, ZEB2, DPYSL2, BRCA1, FANCA, LSP1, STAT1, INPP5D, BIRC5, NR4A2, METTL3, PCGF2, WNT3A, ERCC2, NFKBIB, GPNMB, CD40, SMAD3, PALD1, RXRA, SIRT6, TRIM24, GPM6B, S100A8, TRAF6, TWF1, SET, HNF4G, NR3C2, DNAJA4, PSME3, PLK1, AURKB, DTL, KSR1, GPR137B, BACH1, PATZ1, FXN, JUNB, DAXX, IRS1, DAPK3, MEIS1, PKN2, KLK10, TERT, PLXNB1, MAGI2, ERBB4, PRKCZ, DNMT1, HOXD8, FOS, STAT5A, RDX, FASLG, CXCR4, TAP1, MYCN, NR4A3, ALDH5A1, AKT3, COL3A1, IFNB1, ACKR3, YAP1, FGF11, CISH, SHC1, SETDB1, LGALS9, HIPK3, ZFPM2, NPAT, HDAC8, MAP3K7, PCDH9, ARHGEF2, BMP2, CPEB4, PA2G4, TRIM11, ACSL4, CHD4, ZNF513, SLC2A4, DNMT3A, EZH2, GATA3, IKBKB, TIAM1, TNF, MGST2, HOXA10, ACTR2, RCOR1, VAC14, RAC1, CBX4, SUZ12, CIAPIN1, RABEP1, WEE1, MMP14, RORC, SEMA4D, HIF1A, CCL20, SPP1, TCF12, NEDD4L, RBAK

Column: mmc5.xlsx-TotalGO-Unnamed_256
Caption: Multimedia component 5
Genes (256): CDKN2C, LHCGR, TAB2, CXCR2, INPP5J, ACTR2, ACKR3, MEF2A, CCND3, GCFC2, AR, MMP9, SRCIN1, NRF1, SMAD1, SFPQ, THRB, CARHSP1, SERPINH1, NTRK3, CYBB, NABP1, DKK2, SOCS2, VLDLR, SOD2, ESR2, SDHD, PRKCB, TLR4, MAP3K9, CDH5, ARPC5, HOXA1, TSPYL2, KDR, NFATC3, LRRFIP1, CXCL10, AGTR1, ARNT, NF1, PIK3C2A, RAN, S1PR1, TRIM32, FGFR2, CASR, FGFR1, DNM1L, HSF2, IGF1R, SOD3, AKT1, FOXP3, REST, ITGA5, BCL2L11, ACVR1B, HNRNPD, EHD2, MALT1, SHC1, E2F1, RORC, YES1, ITGA9, IGF2, SPRY1, BCL6, CTNNB1, ITGB3, SND1, SEL1L, RAC1, HIVEP2, PKIA, AMOT, FZD3, TCF3, LEFTY2, CASP3, GSK3B, IRF7, CDC42, ARIH2, EGFR, KCNH1, GATA6, INSIG1, BCL10, YOD1, TP53INP1, PTPN11, PLAU, VMP1, SLC6A3, LPL, CDKN1C, SDCBP2, GABARAPL1, PTPRO, TERT, FGF8, CCR1, DLL1, ESR1, KDM5B, CPEB2, TTK, PRDX3, JUNB, ZFP36, ILF2, PRKG1, SMURF1, IGF1, MEF2C, IARS1, ZNF513, MAP3K1, TNF, SLC1A2, ATM, VEGFA, RB1, PRP4K, TRAF3, PPP2R2A, PDGFRB, METTL3, MGST2, MTA1, STC2, DOCK4, SOX7, PCGF2, RUNX2, PHLPP1, TNIP2, WNT1, AURKB, LCOR, ALOX5, HSPA8, RARB, RAD21, PKN2, TGFBR2, ATG7, SUZ12, TERF1, MYCN, SIAH1, SELE, ARHGEF2, NKX3-1, IRF4, XPA, HRAS, DPYSL2, FADD, PRKCZ, MYD88, HOXA9, NCOR2, PCBP2, CEBPB, RECK, APAF1, MECOM, DEDD, MAP3K14, ATF6, CYC1, SPP1, OTUB1, SNCA, CBR4, MTDH, PAK2, ZEB1, PPM1D, LGALS9, SREBF1, NODAL, NPNT, RELA, MET, IL10, TAF10, RPS7, SMAD3, JARID2, IDH1, FASN, FMR1, ONECUT2, PRKCE, BRCA1, YWHAG, MAF, DKK3, SRC, ITGB1, ERBB3, TIMP3, RHOA, CDK1, RET, ERN1, RASSF5, LGR4, APP, BMP7, RAB24, EYA1, YAP1, JAZF1, PRKCD, DVL1, RAB10, XRCC5, TBK1, MRE11, PROX1, CPEB3, XRCC2, NOTCH3, ARL6IP5, STAT6, EDN1, ADAM9, VEGFC, ERBB2, POLD1, SSX2IP, DKK1, SPRED2, NDST1, CDK19, S100A9, CLU, IL17A, TOPORS, NSD3, WWC1, TRIM11, FSTL1, SPDEF, RAB23, RBL1, SYK, BNIP3, ARID3A, TNFRSF11A

Column: mmc5.xlsx-TotalGO-Unnamed_257
Caption: Multimedia component 5
Genes (262): TRAPPC2, NTRK2, FEN1, ZFYVE9, MMP3, NCOA3, DUSP10, VEGFA, PIK3R3, MAPK8, DKK3, CCN2, POU4F2, HUWE1, BACE1, MSC, ABCB9, RBL1, PTPRO, CROT, CD276, SOCS2, DKK1, PTGS2, BGLAP, MAPK9, ILK, CYBB, PDLIM5, MAF, MEN1, CHRM1, DAXX, NKIRAS2, FGFR2, NFIA, SPDEF, TERT, SMAD4, TBC1D2, ARHGEF2, ADRB1, SOCS3, MTOR, RHOA, CUL2, ROCK1, PKD1, TRIM32, STAT5A, MEF2D, ITGB3, RUNX1, PHLPP1, APAF1, STAT1, MYBL1, CARD10, BECN1, ENG, LPL, LEFTY1, KDM5B, FOXO4, LIN28A, PDGFA, MBNL2, SIAH1, HIF1A, FRZB, ETV1, CDK2, UBE2C, S100A9, FKBP1B, NSD3, DNMT1, HERC4, EIF3J, S1PR1, ELF4, LEFTY2, WNT1, LHCGR, ALK, PRKG1, EPHA2, CTNNB1, SOX2, EPAS1, ZBTB11, HTR2C, CYC1, PRKACB, MTA2, ESR2, GPM6B, MFAP4, IGF2, CTNND1, AKT1, JAK1, PDE4B, TNFSF12, RAB5A, DAB2, PDGFRB, RND3, CAV1, ITPR1, ATG7, BTK, XRCC5, NR1H4, IRF5, ZNF561, IRAK1, BDNF, FOS, DICER1, PAK1, RHOC, KLF15, ZFP42, KIF1B, PODXL, TNK2, RPS6KA4, TP53, IMPDH1, LGALS9, SNAI2, IFNAR1, LIN28B, DNMT3A, BCL10, SHC1, HNRNPK, IQGAP1, BMPR1B, ICAM1, RB1, CACNB2, THRB, SND1, PLXNB1, PER1, VIM, FOSL1, ZNF217, STK11, POSTN, SOX6, KLF11, BMP2, SOD1, GCSAM, DNAJC27, ATF3, FAS, SIX2, ZFPM2, NOX4, PHLPP2, TET2, IKBKE, MPL, MAGEA3, CLTC, MAP3K7, PRKAA1, GCFC2, IRS1, TRIM68, MAPK3, HDGF, FOXN3, HOXA1, CDK3, PTCH1, UBA7, ABCA1, PIM3, SOX7, BMP1, ESR1, CA2, ARHGAP12, GDNF, PAX3, STK4, ACTB, SREBF1, ADAM9, TP53INP1, PGR, POR, TAF9B, GRB2, MASTL, PTPN2, PIK3R1, NEFL, PTGER4, CCNA2, LDLR, NPAS3, CDKN1A, CCR6, PA2G4, BMAL1, PICALM, MTA1, NR2E1, GATA3, PTK2, ZFP36, TAF10, PPM1A, JAK3, MAP3K9, NRP2, CXCL5, SNCA, EN2, FCGR2B, CYP2U1, DAPK3, MYLIP, PAX6, PATZ1, TRIM8, DDR1, MAP3K5, TP73, E2F2, HDAC9, NR5A2, MYO10, IRF2, PALD1, HSPA1B, SLC2A1, TAB3, LEF1, METTL3, TRIM11, TGIF1, ACSL1, TNFAIP3, SIRT6, CEBPB, ASZ1, BTG3, HDAC6, ID1, RASSF5, ARHGAP5, RET, MAP3K14, BID, DNM1L

Column: mmc5.xlsx-TotalGO-Unnamed_258
Caption: Multimedia component 5
Genes (258): SH3GL2, SLC6A3, TP53INP1, MATR3, DAPK3, CARD10, DAPK2, ZNF254, DVL1, DLC1, FGF7, EEF2K, LAMP1, CDK2, MYD88, TNFAIP3, ACTB, MET, RFX6, UBE2I, PPARGC1A, EZH2, POMC, ERBB3, JARID2, ATF3, ATR, MECP2, HDAC2, PLAU, ARID3A, MEF2A, IGFBP3, RASGRP1, BIRC5, SREBF1, ARHGEF2, CSNK1A1, CCND3, MCL1, HMGB1, ERGIC3, RND3, CDK3, PRP4K, ATM, TWF1, OTUD7B, PTPRF, HNRNPA1, RHOB, IL13, LDHB, SMAD1, LATS2, NKD1, TRAF6, EGLN1, JUN, PPIC, CD276, TNFSF12, SEMA4D, SPRY1, HMGB2, ZEB2, RAB23, TRPS1, PRKACB, ZNF513, TGFBR1, RASSF1, STIM1, CCL5, ESRRA, SFRP2, MGST2, ERN1, CCL7, TGFB2, CCR1, PLAG1, SHC1, PURA, FOSL1, TRAF7, USP13, TP63, TGIF2, POU4F2, DIRAS3, NOS3, ATG7, ADAR, OXTR, CYP8B1, CCL20, RPTOR, MED13, ZFP42, FOXP3, LRIG1, CXCL12, SFPQ, IMPDH2, SNAI2, FZD7, TDG, MARF1, IFT38, TTF1, NOD2, FCGR2B, TGM2, CDKN1A, SOD1, EIF4A2, PAX6, ERCC2, MAP3K7, NCOA3, OSTF1, PPARA, NPAS3, SPIN1, PIK3CG, ING5, PEA15, FGF11, ABCB9, YAP1, SFRP4, NET1, BMPR2, CXCL10, HADHB, YES1, RHOC, ZNF561, NEO1, IL6, PLAUR, PDGFB, FBXW7, RBBP8, FASLG, TCL1A, EIF3J, TRIM8, ESR1, PROP1, N4BP1, PLK1, EIF4G1, CTNNB1, MYB, ERBB2, PRKDC, SRGAP2, WASF3, CSF1R, KAT2B, AKT1, APP, XPA, RHO, ARF4, JUNB, PCBP1, GNAI2, CXCL8, GPNMB, RELA, TAF10, GCSAM, MYC, ZBTB4, ANXA2, NRAS, CSF1, SGPP2, PTK2B, FASN, PER1, NR5A2, TLR4, FOXN3, SETDB1, BMF, BMPR1A, INSIG1, FAS, NR4A3, EI24, CEMIP, FMR1, MAP2K1, CYLD, ETS1, FRZB, PAX8, HSF2, SKI, SNAI3, PTPRD, CUL2, YWHAG, RNF2, RXRA, FGFR1, MAP3K12, UPF2, ASZ1, BAG1, IRAK1, BDNF, PIK3R3, STMN1, ZEB1, PPM1A, EDN1, BECN1, PRKD1, INPP5D, TLE4, MYLIP, NR0B1, GDF5, CPEB1, AGO1, DCUN1D2, EGF, HIPK3, DAXX, CDK1, TGFA, RERE, UCP2, MAPK7, APOA5, IFI27, NTRK3, STOML2, TNFRSF11A, GATA3, TNFSF13, FGFR2, NOTCH1, PRDX1, CLU, CASR, PPARG, CASP8, THRB, XRCC5, DNM1L, RAB10, FLOT1

Column: mmc5.xlsx-TotalGO-Unnamed_259
Caption: Multimedia component 5
Genes (257): TXNIP, INHBB, EDN1, POR, IL6R, RELA, CCDC88A, ACSL1, UBQLN1, EPAS1, BRCA1, ESR2, TLE4, ADAR, TRAF4, UPF2, SIX2, SPRY1, SOD1, RORC, ACKR3, NR4A2, HAS2, ERBB3, STK40, ARHGAP5, MMP3, CAMK2G, CDKN1A, IKBKE, TRAF7, ZNF493, ULBP2, TNFRSF10B, HIPK1, PDCD4, MAP2K1, CISH, AKT1, CCL5, HLA-G, TRADD, CAMK2D, HOXA9, RB1, SH3PXD2A, GNAI3, NOD2, HMGB2, PRKAR1A, MTOR, MAP3K9, PRKD1, FBN1, STAT1, SOCS6, MAPK7, TRAF3, KLF13, MYC, HNRNPD, FOXO1, SULT1A1, TIAM1, GSK3B, CARM1, SREBF1, DICER1, UBE2I, SMAD1, RAN, RNF2, KIT, ELF5, NCOA1, IFT38, MYD88, RAB23, RUNX3, ZNF254, BNIP2, BCL2, BMP2, GADD45A, CLU, SYK, MAP3K5, LIMK1, CSF1R, SRGAP2, ERN1, ADCY9, KLF4, BTK, RABEP1, NPAS3, TP63, DAPK2, TJP1, TGFBR1, JAK2, TYMS, TCF7, THRB, NEFL, ADCY6, AKT2, TIMP2, ARF4, GPD1L, NR1H3, SMC1A, TAB3, PRKDC, RCAN1, BNIP3L, TREM2, MAP3K8, SMAD4, VDAC1, COMMD1, TSPAN14, NTF3, NFATC3, HIVEP2, HDAC6, FZD7, KDM4A, PADI2, EIF4G1, RAD51, UBR5, BCL11A, TBXA2R, GREM1, FOXO3, AKT3, BRPF3, BMI1, TNFAIP3, IMPDH1, CTNNB1, CXCL10, CTCF, METTL3, BTRC, FLI1, TGIF1, ATG5, TOMM20, CCNT1, RUNX2, DLL1, NTRK3, CLDN1, BID, CD40, PRKCD, SPHK1, BMP7, CALCR, ZBTB4, FZD6, BACE1, RNF43, PIK3R1, CHD4, AGO4, DNMT3B, HOMEZ, HRAS, ACVR1B, PROX1, RET, SKP2, STAT6, ROBO1, DNM1L, PRDX1, SSRP1, PRKCB, PAK4, PPM1D, SIRT6, E2F1, CDKN2A, IGF1R, RAB27A, PHF14, BMF, LEFTY1, PRKCZ, SMAD3, UBE2N, RICTOR, HIPK3, SETD2, BCL6, IL10, PTK2, PBX1, MAP2K7, ZNF513, MEF2D, CRTC1, PRKG1, HNRNPK, TSPYL2, BMPR1B, UBE2A, ATF3, CCN2, ARHGAP19, ADAM12, CDC25A, FGF8, PPARA, TWF1, ZNF561, ADAMTS9, DOCK4, P4HB, SFRP4, IRF9, BMPR2, ACTB, PAM, IRF5, ERBB4, PRKACB, BCL2L1, PIAS3, FZD3, CCNA2, DKK1, WT1, MAGI2, RASGRP1, ING4, FGB, NCOR1, GATA3, S1PR1, BECN1, ANXA1, IL1B, PTP4A3, SOX7, SLC2A4, COL5A3, APP, SRGAP1, FGA, MTA1, LHCGR, FURIN, ZAP70

Column: mmc5.xlsx-TotalGO-Unnamed_260
Caption: Multimedia component 5
Genes (255): NET1, TLR3, CCNT1, MTA1, MAP2K1, MAP3K7, COPS6, BCL2L1, TGFBR2, GIT1, MN1, TAF10, DIRAS3, MBNL2, RPS6KA4, HMGA2, HIVEP2, OTUD7B, PRKDC, FZD5, EDN1, TXNIP, IFITM5, FBXO31, BASP1, CREB5, MAF, HIPK3, CCNG2, LEFTY2, TRIM24, STK11, CHEK1, POR, MTOR, TNK2, MAP4K4, TOMM20, KDR, S100A8, PAK4, NEFL, CXCL8, SOX2, GREM1, ITCH, ATAD2, ZFP36, EP300, MORC3, TCF4, DDR1, PIAS3, FOXO3, GLI3, WNK1, NTRK3, ZEB2, CAMK2G, RASSF1, XRCC5, SOD2, NDRG2, PLXNB1, DAPK3, YBX1, AXIN2, LATS2, BIRC5, PDGFC, PEA15, PPARA, ADCY6, RB1, RICTOR, ENG, NTF3, EED, RAB5A, DNM1L, ESR2, NR4A2, SP1, INPP5J, BCL6, PLAG1, WEE1, ARHGEF19, RBAK, REST, NCOR1, CHUK, PDLIM7, MAP3K14, RAB24, PRMT5, KAT2B, GJA1, TGFBR1, IRF2, PRKCE, ELF5, ILK, NAIP, CDH2, AKT1, TERF1, NR1I2, HSPA1B, CYBB, CCL5, IL10, FOXM1, TFAP2A, ELF4, RAB27A, JUN, ERCC8, LLGL1, BNIP3, CLOCK, HDAC2, CASP3, BMI1, FGB, MGST2, KLF4, PLK1, MYO10, SUZ12, IL6, RXRA, NCAM1, ROBO1, RBBP4, RASA1, CSF1R, SREBF1, CACNB3, SNAI3, NKX3-1, PIK3CG, IL17RB, CTNNB1, ETV1, IRAK1, SPAG9, HDAC9, AR, ARHGAP12, UBQLN1, MEIS1, ABL1, TMEM64, CLDN1, ALK, IL34, IGF1R, ADAM9, IL18, BBC3, FOS, BCL2, MGMT, STAT5A, COL5A3, SFRP2, FZD3, KPNA4, TYMS, KLF11, RASSF2, HOXD8, CBL, HIF1A, TTK, FGFR3, MMP16, SPHK1, PTPN1, GCFC2, SDHD, SPDEF, RAD23B, FOXG1, FASLG, COTL1, SH3PXD2A, ANXA1, AURKB, RAB23, VEGFA, MRE11, ETS1, FLOT1, PTGS2, ARPC5, IL17A, COMMD1, CYP19A1, TIMP2, CCR1, SNAI2, HMGB1, PITX1, SETDB1, CXCR4, TNF, ANXA2, COPS5, ARF4, ZNF254, TAB2, SAMHD1, INSIG1, RAB11FIP2, MAPK8, XIAP, BMAL1, TGFB2, BCL11A, SHANK2, CASP8AP2, MASTL, RUNX1, PTCH1, PAK1, MAP3K9, GDNF, DVL1, LGR4, STAT1, PPARGC1A, RAC1, TICAM2, REL, CEBPB, KDM2B, TCL1A, ZNF217, PURA, ERBB4, CRKL, FGG, FBXW7, HRAS, RNF123, NR2E1, HPGD, STOML2, CHD4, BDNF, RAB18, CD24, MMP1

Column: mmc5.xlsx-TotalGO-Unnamed_261
Caption: Multimedia component 5
Genes (250): MCC, MTHFR, RBAK, RPTOR, EPHA2, CAV1, GNAI3, E2F1, KMT5A, PTBP3, TERT, CYP8B1, TNFSF11, RPS7, NPAT, FGF7, CHD4, RASA1, FOXO3, GREM1, JUN, GRB10, TCF7, ESR1, GDNF, TRAF3, GSK3B, SMAD3, RHOA, NEDD9, FOXO1, NCSTN, VEGFA, TRIM8, ZNF254, CSNK1A1, ARIH2, CLOCK, CRIM1, PRKAA1, MBNL2, AR, RASSF1, BRAP, NCOR2, MEF2D, MTA1, IQGAP1, CERS2, REST, PAM, NR4A3, CALCR, MCAM, FOXP1, ERCC2, FGF8, PIK3CB, TLR3, SRF, RET, TIAM1, SMAD5, MYADM, FOXJ3, CDKN1A, EZH2, HDAC2, BID, CCNE2, FKBP1B, ATP5F1B, TRAK1, CASP3, PBX2, HDAC6, CD44, EGFR, ASF1B, ITCH, ABL2, SUZ12, KIF1B, EDN1, POU2F1, PROX1, PLK1, PRDM1, DNMT3B, SPRED2, NOB1, CAPN6, ITPR1, IRF7, XRCC2, IKBKE, EHD2, CREB1, TGIF1, MYC, MSLN, NF1, FOXM1, SIX2, TMEM64, PTGS2, SYCP1, ACSL1, GJA1, ANGPTL2, GALNT7, AURKB, CXCL2, IGF1, GSTP1, SIRT7, FBN1, UBQLN1, NR4A2, ZIC3, SH3PXD2A, NCOA3, AXIN2, CXCR2, ROBO1, RBBP4, HSPA1B, INPP5F, PROP1, SYK, SDHD, PTPN1, MCM2, PPARGC1A, SOX2, AKT1, HMGA2, IFNB1, INHBB, GATA6, ZBTB11, ANAPC1, CTNNBIP1, CDH5, YAP1, HLA-G, RHO, MPL, BAG1, DKK3, SLC11A2, HIPK3, SAMHD1, DNMT1, UBE2N, FZD5, LIN28A, EFNA3, HELLS, IL10, SPAG9, IL6, RAB15, INSIG1, CLTC, FKBP5, BSG, FASLG, ARHGEF2, IGF2, TFAM, SFPQ, MEF2A, BCL10, CPEB1, CXCL10, EGLN1, SMAD4, AXL, FADD, KCNN4, NRF1, IL34, HDAC1, PROS1, MYO10, NLRC5, GADD45A, ARID2, ARL6IP5, HIF1A, ITGB3, KDM2B, SMURF1, PRKCB, IL13RA1, S100A9, CDKN2B, ARHGAP12, ZFP36, NOD2, FEN1, TAB3, PCK1, ACKR3, S100A8, BRCA1, INPP5D, POR, AKT3, MAPK7, ANXA1, DAPK1, GPNMB, TBXT, SNAI2, EYA1, NSD3, PTK2B, LIMK1, TGFB2, GATM, NR1H3, BRCA2, MITF, SLC26A3, SPHK1, VAV3, FXN, SOX6, APAF1, CYP11B2, HOXD8, CD24, ATAD2, FCGR2B, FOXG1, WNK1, SEL1L, BMP6, PAK4, TP53INP1, DICER1, ZEB1, NPAS3, MEF2C, CIT, PTPN2, TBC1D8B, CRTC1

Column: mmc5.xlsx-TotalGO-Unnamed_262
Caption: Multimedia component 5
Genes (254): UGT2B17, TNF, POU2F1, MEN1, POLR1H, KCNH1, RAD21, CCL20, PCBP1, TTK, PTPN2, BRPF3, PIK3R1, RAC1, INPP5J, TTF1, TCF4, RASSF5, CSNK1A1, STAT5A, ELF4, TET3, PMEPA1, ARNT, GDNF, ZNF83, VEGFA, DKK1, CCNE1, BECN1, TERT, JUN, FAS, CHD9, SYCP1, JPH2, COL1A2, MRE11, JAK3, DACT3, NOB1, TNFAIP3, FGB, CAV1, ILF3, STK4, GRB10, PCGF2, FOSL1, ARHGEF2, MYC, DGUOK, SRCIN1, DNM1L, STAT6, AGPAT2, FOS, NODAL, HDAC6, ACSL1, NAIP, ERCC8, NTRK3, TCL1A, ITCH, CTNNBIP1, HNF4G, CASP8, NSD3, IRF5, FGA, NR5A2, FASN, KDM5B, HDAC8, MAGI2, SFPQ, IRS1, MAP2K3, ROCK1, EIF4G1, ATF3, PDLIM5, CCNA2, HOXA1, LDLR, APAF1, S100A9, TRAF7, LHCGR, BRD7, NTRK2, BBC3, HTR2C, ESRRA, IKBKB, YAP1, MSH3, UBE2N, NR2E1, PRKCH, TP73, STOML2, OXTR, ZAP70, TP53BP2, SERPINI1, PDGFA, KDR, ATAD2, ZFPM2, SNAI3, BUB1, COX18, CASP3, CPEB1, CXCR4, ARHGAP26, ITIH5, IRF2, ATM, CACNB3, PCK1, PTEN, DAB2, EPHA2, CRTC1, NKX3-1, LIMK1, FLOT1, SLC2A1, FGFR2, PSAP, PIK3CD, CARD11, SOCS1, ALK, BMP6, IGF1, FBN2, RPS7, CAPN6, MTOR, TGFBR1, SLC16A1, PA2G4, MYBL1, ABL2, EIF4A2, DAXX, TCF21, RBFOX2, TP53, DDIT4, MYO10, DUSP10, PIM1, CCL5, HNRNPA1, SYK, SETDB1, IL6R, CCN2, PLAG1, ANGPTL4, CYLD, HIF3A, NOX4, IGF1R, EYA1, ANK3, ANAPC16, ILF2, MDM4, HNRNPU, HPGD, MAOA, SOX7, TYMS, PER1, NAV3, SH3GL2, WNT4, NBN, PPARG, LAMP1, AGTR1, STK11, PTPN1, NPC1, KDM4A, COL3A1, SDC1, NOTCH3, TLE4, ITGB3, HIF1A, BRCA1, IRAK1, CHD4, PTPRF, HRAS, CACNB2, REST, PRKCD, IL17A, SPRY3, ANG, MET, ATP5F1B, CAMK2D, RAB5A, SMAD5, EZH2, SEC24D, PTK2B, ILK, IFNGR1, CYC1, TBC1D8B, INSIG1, INPP5F, CLTC, MEOX2, TGFA, CHUK, KLF12, NFATC3, S1PR1, PRKCE, GRB2, AKT2, E2F3, POSTN, C1QTNF9, HSPA1B, CHEK1, NR1I2, VEGFC, TFRC, UBE2C, ZIC3, USP13, CDH2, NFIA, ITGA6, FGF7, FOXE1, TBXT, IRF7, PDGFC, ANXA2, KCNN4, CASP8AP2
